Gene lists read by software from the paper's tables and supplementary files (Rummagene). Names were converted to human gene symbols, whatever the organism studied; row order is not kept.

Genes (5): RPS13 RPS15 RPS16 RPS17 RPS18
Column: foods-14-02790.nxml-Table_2-Sensor_1

Paper: PMC12385396
